Paper: PMC5124756
Gene lists read by software from the paper's tables and supplementary files (Rummagene). Names were converted to human gene symbols, whatever the organism studied; row order is not kept.

Column: Data_Sheet_1.DOCX-0-Proteomics_approach
Caption: Click here for additional data file
Genes (14): C2 C3 C4A C5 C6 C7 C9 CFB CFHR3 CFHR5 CR1 CR1L FH MASP1
